Paper: PMC6010861
Source: Rummagene, which extracts columns of genes from supplementary tables. Genes are given as human symbols even where the study used another organism, and not in the table's order.

Column: CAM4-7-2504.nxml--Name
Caption: proteins in patients with metastasis after radical resection, compared to the control groups (Table **2**)  List of 13 abnormally expressed proteins screened from proteomicsProtein S100‐A9CRNNPRDX1CD99Formin‐like protein 1NCLChloride intracellular channel protein 3SPRR3TXLNATGM2Filamin‐APHB2FABP5
Genes (13): FABP5, FMNL1, FLNA, CD99, SPRR3, TXLNA, NUCLEOLIN, CRNN, PRDX1, S100A9, TGM2, PHB2, CLIC3

Column: CAM4-7-2504.nxml--Protein
Genes (9): CRNN, TXLNA, PHB2, NUCLEOLIN, PRDX1, SPRR3, FABP5, CD99, TGM2
